Paper: PMC4519260
Gene lists read by software from the paper's tables and supplementary files (Rummagene). Names were converted to human gene symbols, whatever the organism studied; row order is not kept.

Column: pone.0131650.s008.xlsx-Sheet1-S8_Dataset_Student_s_t-test_of_target_mRNA_qPCR_Expression_in_Subcutaneous_Adipose_Tissue
Caption: indication of the mean and standard deviation. QPCR data is available in S5, S6, **S8**  Student’s t-test of target mRNA qPCR Expression in Subcutaneous Adipose Tissue.(XLSX)  Click here for additional data file
Genes (6): ETS1 IL6R ITGB1 NFKB1 SIRT1 TGFB1
